Paper: PMC6851025
Gene lists read by software from the paper's tables and supplementary files (Rummagene). Names were converted to human gene symbols, whatever the organism studied; row order is not kept.

Column: Table_5.xlsx-TOP50_separators_expression-Unnamed_1; Table_5.xlsx-TOP50_separators_expression-Unnamed_2
Caption: Therefore, we ranked the genes according to their ability to separate these two groups (**Table S5**)  Separator index and ranking of separator genes  Click here for additional data file
Genes (49): ZBED2 PAM RBM3 CCND2 NHP2 VDAC1 CCT2 NR4A2 TNFRSF9 IFNG PTPN6 NUTF2 SLA SEC61B FDPS PGAM1 CYCS SNRPB DDX21 FABP5 SNRPE GHITM CCT6A MTHFD2 MAP2K3 TAGAP ILF2 ATP1B3 NAMPT IMPDH2 BTG3 TUBA1B POMP HSPA9 SERBP1 XCL1 RPA3 NOL7 CD82 TNFRSF1B SHMT2 RBPJ PSMA4 CCT3 TOMM5 XCL2 CRTAM HSPD1 EGR2
